Paper: PMC11288856
Source: Rummagene, which extracts columns of genes from supplementary tables. Genes are given as human symbols even where the study used another organism, and not in the table's order.

Column: Table_1.xlsx-TableS1_Cluster2_T_gene-Gene
Genes (174): CLIC3 TSC22D4 AVPI1 TBK1 LCK SELPLG S1PR5 SLC15A4 NDUFB7 LPCAT1 CCL3 TPST2 MYOM2 MYL12A S100A11 CCND3 FBXO6 RAP1B PTMS IFI27L2 PGM1 LCP1 TNFRSF1B FLNA GNLY CYRIB KLF2 HLA-B SH3BP5 MVD TSEN54 TLE5 KIR3DL2 SLAMF7 ZNF276 CD300A IFITM2 ABHD17A CAST SAMD3 IL32 XCL2 GZMH CD247 S100A10 VSIR PLEKHF1 RSRC2 IFITM1 B2M HLA-E HCST TTC38 ANKRD11 PRF1 CD53 GNG2 UBE2F CALM1 EVL KLRF1 ZAP70 KLRC2 GTF3C1 HLA-C ZBP1 CCL4 SKAP1 LGALS3 CMC1 GATA3 ADGRG1 STK4 MATK LGALS1 PFN1 SPON2 TSPAN32 METRNL GZMM CD7 KLRB1 CTSW GZMA CCL5 ADAM8 ARL4C RHOC C12orf75 ARPC4 S100A4 ARHGAP30 PIP4K2A OGA CST7 S100A6 LAIR2 ARPC2 DOK2 TGFB1 GZMB RASSF5 FCRL6 FGFBP2 KLRD1 TXNDC11 PRELID1 ANXA2 C1orf56 APOBEC3G YWHAQ PTGDS CAPN15 SUN2 TBX21 IFNG DBNL CDK13 SH2D2A OPTN HLA-A LITAF EFHD2 STAT4 SH3BGRL3 ALOX5AP CCDC69 ID2 IL2RB SHFL FCER1G IRF7 SMAP1 PXN MBP TYROBP MYO1G RORA CD160 BIN2 ITGB2 CISD3 NKG7 PRKCH C1orf21 MRPL10 FCGR3A RAC2 VOPP1 MYO1F PLAC8 ABI3 DSTN TADA3 RAB29 SERPINB9 MVP LAG3 LAT2 CTSD CAPN2 DDIT4 MOB3A HOPX PYHIN1 PLAAT4 ASCL2 ITGB7 PRSS23 PAXX AOAH TBC1D10C LSP1 PCSK7

Column: Table_1.xlsx-TableS2_uniCox-id
Genes (34): IFITM1 ITGB7 TYROBP SH2D2A IFITM2 ID2 YWHAQ TLE5 ZAP70 AOAH CYRIB PRKCH SH3BP5 S1PR5 LSP1 CST7 TSC22D4 DDIT4 HOPX PRSS23 CCND3 S100A11 TSPAN32 PFN1 CAPN15 SUN2 FCER1G SH3BGRL3 ADGRG1 OGA LAIR2 GZMM FLNA OPTN

Column: Table_1.xlsx-TableS3_multiCox-id
Genes (14): LAIR2 IFITM1 SH3BGRL3 DDIT4 OPTN YWHAQ IFITM2 ADGRG1 LSP1 HOPX PRKCH SUN2 TLE5 OGA
